Gene lists read by software from the paper's tables and supplementary files (Rummagene). Names were converted to human gene symbols, whatever the organism studied; row order is not kept.

Genes (26): ABO ANGPT1 ANK2 ARHGEF10 CASZ1 CDK6 EDNRA FGA FOXF2 KCNK3 LRCH1 MMP12 NINJ2 NKX2-5 PDE3A PITX2 PRPF8 RGS7 SH2B3 SH3PXD2A TBX3 TM4SF4 TSPAN2 WNT2B ZCCHC14 ZFHX3
Column: cjim-11-237.nxml--Nearby_Gene
Caption: stroke risk that are mostly reported in the previous study (32-37) are listed in **table 1**  Effective stroke loci in candidate genes for stroke risk with function informationFURIN-FESILF3-SLC44A2RGS7ZFHX3PITX2FOXF2HDAC9–TWIST1ABOTSPAN2MMP12SH2B3ZCCHC14PMF1–SEMA4ALINC01492KCNK3TM4SF4ANK2EDNRAFGALOC100505841CASZ1WNT2BNKX2-5SLC22A7–ZNF318CDK6chr9p21SH3PXD2APDE3ATBX3LRCH1PRPF8SMARCA4-LDLRNINJ2ARHGEF10ANGPT1

Paper: PMC7442467
